Paper: PMC11348190
Gene lists read by software from the paper's tables and supplementary files (Rummagene). Names were converted to human gene symbols, whatever the organism studied; row order is not kept.

Column: ADVS-11-2309817.nxml-Table_1-Gene; ADVS-11-2309817-s002.xlsx-Table_S5-Unnamed_2; ADVS-11-2309817-s002.xlsx-Table_S6-Unnamed_1; ADVS-11-2309817-s002.xlsx-Table_S7-Unnamed_1
Genes (22): HPDL, BRCA2, SERAC1, PMM2, MSH2, EXT2, PRPF31, LBR, DYNC1H1, EXT1, CLN3, ATXN3, HPRT1, BRCA1, ALPL, UBA5, MSH6, MLH1, ADA, PSAT1, NF1, PFKP

Column: ADVS-11-2309817-s002.xlsx-Table_S3-Unnamed_2
Genes (502): MYL2, GAA, TGFB1, PCLO, SLC13A5, CBL, KRT1, FANCG, PRKAR1A, PEX7, GJB2, BRCA1, FGFR1, HPS3, ATP7B, KRT10, PTPN11, PAX6, TSC2, IDS, ITGA2B, EDNRB, TGFB2, TSEN54, FLNA, PEX3, NGLY1, AR, SEMA4A, CRYBB1, BEST1, MAGEL2, ALG11, SLC45A2, ALPL, SLC26A4, RFWD3, GNS, UBA5, KCNQ1, FLCN, ATRX, KRT14, VWF, BBS2, ABCC8, CHM, PIGQ, PUS3, RAB3GAP1, ABCG5, FRMD5, SUFU, TGFBR1, ACE, SLC25A46, PMP22, CACNA1S, IMPG2, TPP1, CC2D2A, NONO, PDE3A, EXOSC8, FOXP3, RET, LFNG, PCCA, RHO, PEX13, UNC13D, ZIC2, TGIF1, SMAD4, TPM1, FOXL2, C9orf72, IL7R, SPG11, CANT1, PROKR2, NPHS1, PHEX, MCEE, NPHP3, NAGLU, PRRT2, POLR1C, DCX, FANCL, CYP21A2, COL4A5, TTN, AMPD2, KIF21A, PCCB, ATXN2, BRAT1, ACTA1, PANK2, PRNP, APC, WAS, RAD51, EPG5, PDE6B, ABCA4, XRCC2, RAD51C, GJA8, UGT1A1, ASL, PKD1, MFN2, NOTCH3, JAK2, WWOX, CEP290, POLG, MAPT, TTI2, KRIT1, FHL1, ACAD9, ATL1, ALMS1, PEX19, SPG7, DMD, VPS13B, FRMD7, ERCC2, GLB1, HNF1A, ATN1, ACD, SGSH, KRT5, DCLRE1C, FOXC1, MYH7, TGFB3, STS, CTNNA3, ADA, ALG1, RIT1, PRPF3, STAR, ABCD1, NYX, UMOD, MTM1, LZTR1, BLTP1, F8, PRPF8, NEB, SCN2A, GCH1, FAM149B1, PTCH2, NRAS, NEFL, SCN1A, POLR1B, NDP, MYH3, CDKN1C, SIX3, PEX6, POR, OPA1, TREX1, EXT1, HOXD13, EYA1, BCKDHB, MMADHC, RB1, COL3A1, FANCD2, CYP7B1, ERCC6, GJA3, GJB1, SOS1, COL7A1, LMX1B, DNAJB6, MAD2L2, USH2A, ARX, HCFC1, EIF2B5, NDUFA10, TECTA, CACNA1A, OCRL, HRAS, KRT6A, TSC1, DEPDC5, NTRK1, MYBPC3, EVC2, IRF6, RPGR, ELP1, SLC26A3, SOX3, CHRNG, MAT1A, LAMA3, HTT, GBA1, SOX10, SMAD3, GUCY2D, MYLK, ADAR, PEX10, CNGA3, SOD1, PTS, GNAS, EIF2B4, PMM2, PEX5, FANCA, LAMC2, DHCR7, GUSB, TNNI3, WDR45, CRB1, GLI2, COL10A1, LAMB3, DUX4, ITGB4, STX11, LDLR, DES, LAMA2, ARL13B, ENG, FGFR3, PEX14, SH2D1A, STXBP2, POLR1D, HSPG2, GCNT2, EXT2, TTBK2, HSD17B4, PPT1, DYNC1H1, BTK, MMACHC, KIDINS220, IGLL1, LAMB2, FMR1, LBR, OCA2, ASNS, PKD2, CYBB, RAG1, ALG3, GATA6, SRD5A2, TCOF1, GNPTG, ACTC1, MEN1, BCKDHA, GALT, POMT1, EDN3, ENPP1, SMAD2, FBN1, GPR143, MYO7A, APOB, NF2, ERCC4, JAG1, F9, PEX1, HPDL, MYH6, HBB, KIT, PRPF31, ALDH7A1, TTR, ACADVL, DMPK, GALC, RS1, RYR1, COL4A3, CFHR1, ATXN3, TIMMDC1, PCDH19, HPRT1, DYNC2H1, MSH6, SERAC1, SGCE, MSH2, FANCF, LIPA, OPHN1, IGHMBP2, WNT10A, PAX3, SPTB, SHH, OTC, TP63, BBS12, SMN1, KRT86, HGSNAT, ASPM, CACNA1F, IL12RB1, GLDN, GPC3, SIX1, CERS3, OTOG, BRIP1, STK11, GJB3, VHL, NPPA, GALNS, ERCC8, PEX12, PITX2, SPAST, MOCS1, PRF1, PFKP, MMUT, GATAD2B, PEX26, ATP2A2, IKBKG, FANCB, GFM1, SHOC2, GM2A, COL2A1, SERPING1, LRPPRC, RRM2B, COL1A2, FKBP10, CLN3, F7, TNNT1, GBE1, DLL1, BRCA2, CFTR, PEX2, PEX16, SMN2, USH1C, NDUFB8, TINF2, TP53, SCN4A, HADHA, SMARCAL1, KRT83, TYR, UPB1, NDUFA1, MTHFR, RPS19, PNPO, UBE2T, SLX4, GCDH, CD3D, SBDS, ACTN2, MYL3, TWIST1, PMS2, UBE3B, ANOS1, BRAF, MYO15A, FBN2, KCNH2, CDKL5, MLH1, CPLANE1, DBT, CRYBB2, COMP, GLI3, SDHA, FLG, COL11A1, CDH1, FXN, ROR2, TBX6, TGFBR2, PALB2, PITX3, COL4A4, WNT1, PLA2G6, KRAS, TMEM43, CRYAA, SCN8A, RAF1, GSDME, TSEN2, MITF, MAP2K1, ATXN1, FANCE, SNRNP200, DIAPH1, PIEZO1, MYH8, EDA, COL11A2, GRN, MPL, PAH, DLL3, COL5A1, NDUFS4, SCN5A, RTTN, IDUA, BTD, L1CAM, NF1, VRK1, LIG4, PIEZO2, NODAL, EIF2B3, ANK1, MYO5B, GIPC1, IL2RG, CD40LG, KRT9, VPS33B, FANCI, LMNA, PSAT1, G6PC1, CHRNA1, PLP1, GATA4, PKHD1, XIAP, FANCM, PROC, GLDC, MECP2, GNPTAB, EXOSC3, HEXA, PTCH1, HEXB, SCNN1B, CLCNKB, FGFR2, COL1A1, TMPRSS3, FANCC, FARS2, TMEM67, ARSA, ETFDH, PMPCA, IHH, DSC2, KIF11, AMT, PSEN1, IQSEC2, GAMT

Column: ADVS-11-2309817-s002.xlsx-Table_S4-Supplementary_Table_4_Genes_suitable_for_the_RNA-based_PGT
Genes (162): TP53, LBR, ATXN3, STS, SMN1, SBDS, TPP1, LRPPRC, BRCA2, DNAJB6, PRKAR1A, FANCG, ATN1, GLB1, ASNS, DYSF, HADHA, NDUFA1, ATP2A2, RAB3GAP1, TTI2, NDUFA10, FANCB, EXT1, CLN3, LMNA, RAD51C, FGFR4, UBE3B, NONO, UBE2T, TINF2, SPG7, PMPCA, FANCI, GBE1, ASPM, POLR1B, ADAR, PUS3, ETFDH, KIF11, DSC2, CDH1, GM2A, DEPDC5, SMAD2, BRCA1, ADA, KRT10, FANCD2, AMT, NDUFB8, RAD51, PANK2, HBA1, FANCL, GUSB, PRPF31, ITGB5, IKBKG, STXBP2, OPA1, TPM1, POLR1C, GLDC, PSAT1, GALT, POR, MAP2K1, CANT1, ERCC2, PRPF8, GNAS, FARS2, HSD17B4, PTS, FANCE, GCNT2, ASL, RAF1, PMP22, POLR1D, HTT, TSC2, BCKDHA, EIF2B4, GNPTAB, ALG3, PMM2, MFN2, ALG1, PTPN11, SNRNP200, SOD1, PPT1, SERAC1, RFWD3, HRAS, EIF2B3, HPDL, MITF, TMEM43, FGFR2, TGIF1, MSH6, DIAPH1, NRAS, BTD, TCOF1, ACADVL, PSEN1, HCFC1, RPS19, MLH1, PRPF3, KIDINS220, UBA5, MMADHC, EIF2B5, GRN, CBL, ACAD9, SHOC2, MCEE, SDHA, NGLY1, FXN, FANCA, NDUFS4, FGFR3, XRCC2, NF2, SMARCAL1, HEXA, GFM1, ALG11, GCH1, TIMMDC1, MMUT, HPRT1, TSC1, KRAS, WDR45, LDLR, GBA1, ALPL, ALDH7A1, GNS, FMR1, GCDH, MSH2, DYNC1H1, EXT2, FLNA, GATA6, ATRX, PFKP, SMAD4, ACD, RRM2B, VPS33B

Column: ADVS-11-2309817-s002.xlsx-Table_S4-Unnamed_1
Genes (302): NYX, WWOX, SPG11, SOX10, KIT, JAG2, HPRT1, NDP, TIMMDC1, PRNP, ITGB4, SMN1, BRAF, PANK2, TMPRSS3, SMAD2, TGFBR1, SBDS, PDE6B, ARX, ACAD9, GPR143, RPS19, FANCB, TGFB2, CRB1, UBA5, SOD1, MYO15A, PIGQ, LFNG, GALC, BRCA2, PRRT2, COL1A2, PALB2, RAD51C, CFTR, BTD, FMR1, ARSA, BBS2, COL10A1, PTS, SHH, GJB2, GATAD2B, ARL13B, TMEM44, SCN8A, GLDN, DUX4, MYH8, COMP, ASPM, PRPF3, IDUA, ATXN3, WNT1, WNT10A, FANCE, KRT10, VPS13B, LRPPRC, F9, ERCC4, PCCA, ANOS1, GBE1, ENPP1, PIEZO2, PITX3, PCDH19, TTI2, TGFB1, SERAC1, MMUT, EXT2, PAX6, GLI3, ETFDH, PKHD1, ACTN2, EDNRB, LAMA2, NEB, FKBP10, ACD, CYBB, ITGA4, LBR, TTBK2, ALMS1, UGT1A1, PRPF31, KIF11, LIG4, SOX3, FGFR3, PMP22, SIX2, APOB, MMADHC, ACTC1, COL4A4, GFM1, CYP21A2, SHOC2, NDUFA10, COL5A2, MCEE, ERCC6, COL4A5, BLTP1, JAG1, NDUFA1, CDH1, CFHR1, ABCG5, NGLY1, HOXD13, RTTN, TTN, PRKAR1A, GRN, XIAP, GBA1, GCH1, RIT1, FANCL, DNAJB6, NF1, BBS12, MITF, SH2D1A, FRMD7, LAMB4, FLNA, CPLANE1, NRAS, BCKDHB, FLCN, KIF21A, NONO, COL11A2, SLC26A4, BTK, SRD5A2, F7, CC2D2A, FOXP3, PRPF8, CTNNA3, DSC2, C9orf72, NOTCH4, COL11A1, FAM149B1, ATL1, TPM1, OTC, TSC1, DLL3, KIDINS220, PKD1, DYNC2H1, NOTCH3, MYH3, KCNH2, CRYAA, TP63, PTPN11, FANCF, MPL, LAMA4, POLR1B, LIPA, CDH2, TMEM67, DMPK, MTM1, DBT, GNPTAB, CDKL5, MECP2, TNNT1, ALG3, COL4A3, MLH1, KCNQ1, CDKN1C, ENG, MYL2, BRIP1, PKD2, TWIST1, POLR1D, PLP1, OPA1, GCDH, HBA1, SOS1, F8, ERCC8, GNAS, MAGEL2, PSEN1, PAH, ABCD1, COL3A1, KRAS, DSC3, LDLR, EPG5, OCRL, FOXC1, HPS3, PMPCA, OCA2, GPC3, ATP2A2, STK11, JAK2, BRAT1, CLN3, PHEX, LAMA3, TBX6, GSDME, EIF2B3, APC, GATA6, SPAST, DLL1, XRCC2, MSH6, FANCI, ASNS, GLDC, SCN1A, RRM2B, GNS, PMS2, HADHA, DMD, EXT1, EYA1, FBN1, MAPT, VHL, G6PC1, NAGLU, RB1, MSH2, FGFR2, IMPG2, CYP7B1, TGFBR2, WDR45, SMAD4, SGCE, EDN3, SGSH, STX11, GJA3, FBN2, PDE3A, ATRX, RYR2, PROC, IKBKG, HBA2, FANCD2, NDUFS4, CERS3, FANCM, RPGR, SLC26A3, SIX1, HRAS, GIPC1, AR, MEN1, PCLO, RAD51, CEP70, HSD17B4, USH2A, FOXL2, NPHP3, RAG1, EIF2B5, FANCG, IQSEC2, ZIC2, RAB3GAP1, GLI2, STS, NDUFB8, POLG, CEP290, BRCA1

Column: ADVS-11-2309817-s002.xlsx-Table_S4-Unnamed_2
Genes (254): PMS2, TGFBR1, NRAS, FANCL, WDR45, LBR, SOS1, PRNP, NYX, AMT, EDA, TNNT2, TINF2, CPLANE1, L1CAM, ITGB4, GIPC1, SERAC1, TP53, PMPCA, MEN1, UBE2T, TSC1, PPT1, ACADVL, BLTP1, GATA6, BBS12, FANCE, GLDC, BTK, MTHFR, CDH1, RB1, PUS3, FANCB, ALG1, RAF1, CDKN1C, FMR1, GBA1, ABCG5, GUSB, CEP290, NF1, KIF11, EXT1, KIDINS220, NONO, GLB1, PALB2, ADA, PCCA, FGFR1, WWOX, FGFR2, GALT, ACE, EIF2B4, VWF, BCKDHA, APC, DNAJB6, LAMB2, DLL3, ALMS1, DYSF, ATN1, DYNC1H1, ATXN3, GBE1, XRCC2, GRN, FANCI, KCNQ1, RIT1, LMNA, MMACHC, PSAT1, AMPD2, STS, CLN3, FAM149B1, RYR1, CANT1, SPTB, SIX2, ENPP1, LDLR, MMADHC, HTT, FLNA, MSH6, IRF6, BTD, GATAD2B, GNPTAB, FBN1, ASL, COL4A4, HPS3, SMAD4, FANCF, HEXA, RRM2B, TCOF1, BRAT1, LZTR1, HSD17B4, GFM1, ABCA4, MCEE, SGSH, TTI2, MECP2, POR, VPS33B, PRPF8, TTN, PRPF3, TPM1, TGIF1, HGSNAT, MSH2, NDUFA10, OPA1, PTCH1, DIAPH1, SPAST, SOD1, FGFR4, BRCA2, KRT10, ATRX, KIT, EXT2, POLR1D, SPG7, ATP2A2, BRCA1, STX11, LRPPRC, ADAR, DSC2, POLG, GAA, LIG4, ACAD9, LAMC2, PRKAR1A, SNRNP200, FANCM, ERCC2, FARS2, RAB3GAP1, EPG5, POLR1C, ACD, MFN2, GCDH, RFWD3, ALDH7A1, FANCA, ERCC4, RPGR, PFKP, HRAS, GALC, SHOC2, VPS13B, COL5A2, ITGB5, GAMT, TP63, NF2, GCH1, FXN, PIGQ, MLH1, FLG, HCFC1, IKBKG, HBA1, ERCC8, EIF2B5, HPDL, CBL, TTBK2, NDUFB8, OCRL, ALG11, PANK2, ARL13B, NDUFS4, ARSA, HSPG2, ASPM, CEP170B, UBE3B, GM2A, DEPDC5, BCKDHB, ERCC6, FANCC, GNS, MAP2K1, ACTN2, MMUT, TMEM43, BBS2, ASNS, FANCG, PMM2, PSEN1, GNAS, PTPN11, ALPL, DBT, GCNT2, STXBP2, FLCN, SPG11, KIF21A, ALG3, HADHA, RTTN, SDHA, VHL, KRAS, NAGLU, POLR1B, BRIP1, PMP22, PIEZO1, POMT1, FANCD2, RAD51C, TPP1, TGFB1, BRAF, PRPF31, UNC13D, EIF2B3, ATP7B, ELP1, SUFU, SMARCAL1, MITF, GPC3, SMAD2, XIAP, ETFDH, RAD51, TIMMDC1
